Paper: PMC6432904
Source: Rummagene, which extracts columns of genes from supplementary tables. Genes are given as human symbols even where the study used another organism, and not in the table's order.

Column: peerj-07-6645-s002.xlsx-GSE6764_DEGs-Gene
Caption: in GSE6764 (HCV), 243 DEGs in GSE49541 (NAFLD), and 1,396 DEGs in GSE84044 (HBV) (**Data S2**)  Differentially expressed genes and profiles  Click here for additional data file
Genes (1443): A1CF, A2M, AADAT, AAK1, ABAT, ABCA5, ABCA6, ABCB1, ABCC1, ABCC4, ABCC9, ABCG2, ABHD1, ABHD10, ABI3BP, ACACB, ACADL, ACADSB, ACAT1, ACBD5, ACE2, ACKR3, ACLY, ACSL4, ACSM2A, ACSM2B, ACSM3, ACTR3C, ACVR1C, ADA2, ADAM28, ADAMDEC1, ADAMTS17, ADAMTS2, ADAMTSL2, ADAMTSL3, ADCY1, ADCY7, ADGRA2, ADGRA3, ADGRG1, ADGRG2, ADGRG6, ADGRV1, ADH6, ADI1, ADORA3, ADRA2A, AEBP1, AGBL3, AGL, AGMAT, AGXT2, AIG1, AKAP13, AKAP7, AKAP9, AKR1B1, AKR1B10, AKR1C4, ALB, ALDH1L1, ALDH6A1, ALDOA, ALG10, ALG9, ALKAL2, ALKBH7, ALOX5, ALOX5AP, ALPK2, ALPL, AMPD1, AMPD3, ANGPTL3, ANK2, ANK3, ANKRD29, ANKRD35, ANKRD36, ANKRD36B, ANKRD44, ANKRD9, ANOS1, ANTXR1, ANXA1, ANXA10, ANXA11, ANXA13, ANXA2, ANXA3, ANXA4, ANXA5, ANXA8, ANXA9, AOC1, AOX1, AP3M2, APCDD1, APH1B, APOBEC3B, APOBEC3C, APOBEC3F, APOBEC3G, APOF, APOL2, APOL3, AQP1, AQP3, AR, ARAP2, ARHGAP10, ARHGAP18, ARHGAP30, ARHGAP35, ARHGDIB, ARHGEF18, ARHGEF3, ARID3B, ARID4A, ARID5B, ARK2C, ARL4C, ARMCX1, ARPC1B, ARRDC2, ARSD, ARSJ, ASCL1, ASPG, ASPH, ASPN, ATF5, ATF7IP2, ATOSA, ATP10D, ATP11A, ATP11C, ATP23, ATP8B2, AVPR1A, B3GNT2, BACE2, BBOX1, BBS2, BCAT1, BCHE, BCL11B, BCL2, BEX1, BEX2, BEX4, BGN, BHLHE22, BHLHE41, BICC1, BLVRA, BMP5, BRCA1, BSG, BST2, BTN3A1, BTN3A2, BTN3A3, C11orf71, C12orf75, C16orf54, C17orf100, C1QA, C1QB, C1QC, C1QTNF7, C1orf116, C1orf198, C1orf210, C1orf53, C7, C8A, C8B, C9orf72, CA12, CACNA2D1, CALD1, CAP2, CAPG, CAPN2, CAPN6, CAPNS1, CARD16, CARD6, CARMIL1, CASP1, CASP8, CAVIN1, CBLB, CBS, CCBE1, CCDC102B, CCDC142, CCDC146, CCDC167, CCDC196, CCDC3, CCDC80, CCDC9B, CCL15, CCL18, CCL19, CCL20, CCL21, CCL5, CCN2, CCN4, CCND1, CCND2, CCND3, CCR2, CCR5, CCR7, CD163, CD1E, CD2, CD200, CD24, CD247, CD27, CD302, CD37, CD3D, CD3E, CD44, CD47, CD48, CD52, CD53, CD58, CD59, CD69, CD74, CD84, CD86, CD8A, CDC42EP3, CDC42EP5, CDC42SE1, CDC42SE2, CDC50B, CDH1, CDH11, CDH6, CDKN1A, CDKN1C, CDS1, CEACAM1, CECR2, CELF2, CENPV, CEP68, CES3, CES5A, CFD, CFDP1, CFHR3, CFHR4, CFHR5, CFL2, CFTR, CH25H, CHAD, CHI3L1, CHPT1, CHRDL1, CHST11, CHST4, CHST9, CISD3, CKAP2, CLDN10, CLDN11, CLDN7, CLEC2D, CLEC4G, CLEC4M, CLGN, CLIC6, CLIP4, CLMP, CLPTM1L, CLSTN1, CLSTN2, CMPK2, CMTM7, CMTM8, CMYA5, CNDP1, CNST, CNTLN, COBLL1, COL14A1, COL15A1, COL1A1, COL1A2, COL27A1, COL3A1, COL4A1, COL4A2, COL4A3, COL4A4, COL5A1, COL5A2, COL6A2, COL6A3, COL8A1, COLEC11, CORO1A, COX17, COXFA4L3, CPA3, CPE, CPED1, CPPED1, CPVL, CRACD, CRACDL, CRACR2A, CRIM1, CRIP1, CRIP2, CRISPLD2, CRYAB, CRYZL1, CSF2RA, CSNK1A1, CST3, CSTA, CTBP2, CTBS, CTHRC1, CTNNA3, CTSA, CTSC, CTSD, CTSK, CTSS, CTTNBP2NL, CXCL1, CXCL10, CXCL11, CXCL2, CXCL6, CXCL9, CXCR4, CXCR6, CYBA, CYBRD1, CYGB, CYP11A1, CYP1B1, CYP2C18, CYP2C19, CYP39A1, CYP3A7, CYRIA, CYS1, CYSTM1, CYTH2, CYTIP, DAB1, DAB2, DACT1, DBI, DBT, DCAF11, DCAF16, DCDC1, DCDC2, DCK, DCN, DDC, DDX3Y, DDX60, DDX60L, DEFB1, DEPP1, DERA, DGAT2, DGKA, DHODH, DHRS2, DIP2C, DIPK2A, DKK3, DLL1, DNAJC12, DNAJC25, DNMT3L, DOCK10, DOCK11, DOCK2, DOCK8, DOCK9, DORIP1, DPT, DPYSL2, DPYSL3, DTNA, DUSP4, DUSP6, DZIP1, E2F3, EBPL, ECHDC2, EEIG2, EFEMP1, EFEMP2, EFHD1, EGLN3, EHD4, EHF, EIF1AX, EIF1AY, EIF2AK2, EIF4EBP1, EIF4EBP2, ELK3, ELMO2, ELOVL6, ELOVL7, EMB, EMP3, ENAH, ENDOD1, ENPP1, ENPP2, ENPP3, ENPP5, ENTPD1, EOGT, EPB41L3, EPB41L4A, EPB41L4B, EPB41L5, EPCAM, EPHA3, EPSTI1, ERICH5, ERMP1, ERVK3-1, ESR1, ESRP1, ESRRG, ETS1, ETV6, ETV7, EVA1C, EVC, EVI2A, EVI2B, EVI5, EXPH5, EZR, F11, F11R, F13B, F2RL1, F3, FAIM, FAM149A, FAM151A, FAM153A, FAM169A, FAM3B, FAM9B, FANCC, FAP, FAS, FAT1, FBLIM1, FBLN5, FBN1, FBXO4, FCMR, FCRL3, FERMT2, FGD4, FGF21, FGFR2, FGGY, FGL2, FITM1, FKBP1B, FLI1, FLNA, FLRT2, FLVCR1, FMNL2, FNBP1, FNIP2, FOLH1, FOXF1, FOXP2, FOXQ1, FPR3, FRAS1, FRMD8, FRZB, FSTL1, FUT4, FUT8, FXYD2, FYB1, FZD7, GABBR1, GABRB3, GABRE, GABRP, GALK1, GALNT3, GALNT7, GAMT, GAS1, GAS2L3, GAS6, GASK1A, GATA3, GATA6, GBA3, GBP1, GBP2, GBP3, GBP4, GBP5, GCHFR, GDA, GDF15, GEM, GET4, GFRA1, GGACT, GGH, GHR, GIMAP1, GIMAP4, GIMAP6, GLIPR1, GLIS2, GLIS3, GLS, GLT8D2, GLYATL1, GLYR1, GMNN, GMPR, GNAO1, GNAS, GNE, GNMT, GNPTAB, GOLM1, GPAM, GPC3, GPC4, GPD1L, GPER1, GPHN, GPNMB, GPR160, GPR171, GPR183, GPR88, GPRASP1, GPRC5B, GPRIN3, GPX3, GRB14, GRHL1, GRK3, GRK5, GRN, GSN, GSTP1, GTF2IRD2, GUCY1A1, GULP1, GYG2, GZMA, GZMK, HAO2, HCLS1, HDGFL3, HEBP2, HEG1, HEPH, HERC5, HERC6, HEY1, HIPK2, HKDC1, HLA-A, HLA-B, HLA-C, HLA-DMA, HLA-DMB, HLA-DOA, HLA-DOB, HLA-DPA1, HLA-DPB1, HLA-DQA1, HLA-DQB1, HLA-DRA, HLA-DRB1, HLA-E, HLA-F, HLA-G, HMGN1, HMGN4, HNMT, HOMER1, HOXB2, HOXB3, HPGD, HPR, HS3ST1, HSBP1L1, HSD17B14, HSDL2, HSPA2, HSPA4L, HSPB8, HTR2B, IAH1, ICAM2, ICAM3, ID3, ID4, IER3, IER5, IFI16, IFI27, IFI30, IFI35, IFI44, IFI44L, IFI6, IFIH1, IFIT1, IFIT2, IFIT3, IFITM1, IFNAR1, IGF2BP2, IGFALS, IGFBP6, IGFBP7, IGFLR1, IGH, IGK, IGLL5, IKZF1, IL10RA, IL18, IL1RAP, IL2RG, IL32, IL7R, IMMP1L, IMPACT, INAVA, INHBC, INMT, INPP4A, INPP4B, INPP5D, INPP5F, INTS6L, IQGAP1, IQGAP2, IQGAP3, IRAK3, IRF7, IRF9, ISG15, ISG20, ISM1, ISYNA1, ITCH, ITGA2, ITGA4, ITGA6, ITGAM, ITGAV, ITGB2, ITGB8, ITGBL1, ITIH1, ITIH5, ITK, ITM2A, ITPKB, IYD, JAG1, JAK3, JAKMIP2, JAM2, JAM3, JAML, JCHAIN, KALRN, KBTBD11, KCNJ16, KCNJ3, KCNN2, KCNS3, KCTD12, KDM5D, KDM8, KDSR, KIF22, KIT, KLF11, KLF12, KLF2, KLF5, KLHDC10, KLHDC2, KLHL13, KLHL29, KLHL6, KLHL8, KPNA2, KRT18, KRT19, KRT23, KRT7, KRT8, LACTB2, LAMA2, LAMB1, LAMC1, LAMC3, LAMP1, LAMP3, LAPTM5, LARP1B, LBH, LCK, LCP2, LDHB, LDOC1, LEF1, LENG8, LEPR, LEPROTL1, LGALS3, LGALS3BP, LGALS4, LGALS9, LGI1, LGR4, LHFPL6, LIF, LIPC, LLPH, LMAN1, LMCD1, LNPEP, LNX1, LONRF2, LOX, LOXL1, LOXL4, LPA, LPXN, LRRC1, LSS, LTB, LTBP2, LUM, LXN, LY75, LY9, LYZ, LZTFL1, MAB21L2, MACF1, MACROH2A1, MAFF, MAGEH1, MALL, MAMDC2, MAML2, MAN1A1, MAN1A2, MANEA, MAOA, MAP1B, MAP2, MAP2K1, MAP3K1, MAP9, MAPK13, MAPK1IP1L, MAPKAP1, MARCKS, MARVELD3, MASP2, MAT1A, MBNL3, MCAM, MCC, MCEE, MCFD2, MCOLN2, MCTP1, MCUB, MDK, MDM2, MET, METTL9, MFAP4, MFSD6, MGP, MICAL1, MICALL2, MICB, MID1, MITF, MLKL, MLLT11, MMAB, MME, MMP2, MMP7, MOB3A, MOCOS, MORC4, MOXD1, MPEG1, MPND, MPP7, MPZL2, MPZL3, MRGPRF, MROH2A, MROH2B, MS4A1, MS4A4A, MS4A7, MSI2, MSRB3, MT1F, MT1G, MT1H, MT1X, MTCL1, MTFR1, MTHFD2L, MUC13, MUC6, MX1, MX2, MXRA7, MYBL1, MYH11, MYH4, MYL9, MYLIP, MYO10, MYO5A, MYOF, MYRF, MYRIP, MZB1, N4BP2, NADK2, NALCN, NAP1L1, NAT2, NAV3, NCEH1, NCK2, NCKAP1L, NCOA2, NCOR1, NCOR2, NDRG1, NDUFS1, NECTIN3, NEDD4L, NEDD9, NELL2, NEO1, NEU4, NEXN, NFASC, NFIA, NHSL1, NIBAN1, NICOL1, NIPAL2, NLRC3, NLRC5, NMD3, NME5, NMRK1, NOL4L, NPC1L1, NPNT, NQO1, NR2F2, NRTN, NRXN3, NUB1, NUCB2, NUCKS1, NUPR1, NUS1, OAS1, OAS2, OAS3, OASL, ODF2L, OGA, OGT, OMD, OSBPL3, OSBPL6, OXCT1, OXR1, P2RX5, P2RY14, P2RY8, P4HTM, PACSIN3, PAG1, PAIP2B, PALLD, PAPLN, PAPSS2, PAQR5, PARM1, PARP12, PARP6, PARP8, PBLD, PBX1, PBXIP1, PCBD2, PCNX2, PCOLCE2, PCSK5, PDCD2, PDCD5, PDE11A, PDE1A, PDE4D, PDE7A, PDGFA, PDGFD, PDGFRA, PDIA3, PDP1, PDZK1IP1, PDZRN3, PECAM1, PEG10, PER3, PFKM, PFKP, PGCKA1, PHF11, PHGDH, PID1, PIGR, PIK3C2G, PIK3CG, PIK3IP1, PIK3R3, PIP4K2A, PIP4P2, PIWIL4, PKDCC, PKHD1, PKM, PLA2G4C, PLA2G5, PLAGL1, PLAT, PLCXD3, PLEKHB1, PLEKHB2, PLGLB2, PLIN1, PLP2, PLPP2, PLPP4, PLVAP, PLXDC2, PMEPA1, PMP22, PNMA1, PNPLA4, PODXL, POF1B, POLE2, PPDPF, PPIC, PPM1E, PPP1CB, PPP1R14A, PPP1R1A, PPP1R9A, PPP2R5C, PPT1, PRAG1, PRDM1, PRELP, PRG4, PRKAA2, PRKCB, PRKCQ, PRKX, PROCR, PROM1, PRRG4, PRSS23, PRTFDC1, PRXL2A, PRXL2B, PSAT1, PSMB8, PSMB9, PTGDS, PTGER4, PTGIS, PTGR1, PTPN13, PTPN14, PTPN22, PTPN3, PTPRC, PTPRCAP, PTPRD, PTPRM, PYCARD, PYHIN1, PYROXD2, PZP, QPRT, RAB11FIP1, RAB11FIP3, RAB25, RAB31, RAB34, RAB3IP, RAB8B, RABEP2, RABEPK, RABGAP1L, RAC2, RACGAP1, RAI14, RAI2, RALGPS1, RAMP1, RANGAP1, RAP2B, RAPGEF4, RAPGEF5, RAPGEF6, RARRES1, RASEF, RASGRP1, RASSF3, RB1, RBMS2, RBMS3, RBP1, RBP5, RBPMS, RCAN3, RCSD1, RDH13, RDX, RECK, RERG, RFLNB, RFX5, RGS1, RGS10, RGS4, RHEB, RHOH, RIGI, RMND5A, RNASE1, RNASE6, RNASET2, RNF135, RNF145, RNF213, ROBO1, RPS4Y1, RRAD, RRAGD, RSAD2, RTL8C, RTN1, RTP4, RUBCNL, RUNDC3B, RUNX2, RUNX3, RXRA, S100A11, S100A14, S100A4, S100A6, SAMD9, SAMD9L, SAMHD1, SARDH, SAT2, SCD5, SCML4, SCN7A, SCPEP1, SCRN1, SDHC, SEC61A2, SEC62, SEL1L3, SELE, SELENOM, SELENOP, SEMA3C, SEMA3G, SEMA4D, SEPSECS, SERPINB9, SERPINE2, SETD7, SFMBT2, SFRP5, SGCB, SGCE, SH2D1A, SH3BGRL, SH3YL1, SHISA5, SHMT2, SIDT1, SIGIRR, SIM1, SINHCAF, SIRT1, SKP2, SLA, SLAMF7, SLAMF8, SLC12A2, SLC16A10, SLC16A14, SLC17A2, SLC18B1, SLC1A2, SLC22A15, SLC25A24, SLC25A36, SLC25A37, SLC28A1, SLC28A3, SLC2A13, SLC31A1, SLC35B4, SLC35G1, SLC37A1, SLC38A1, SLC38A4, SLC39A10, SLC39A8, SLC3A1, SLC41A2, SLC44A3, SLC4A7, SLC51A, SLC51B, SLC6A13, SLC6A6, SLC7A2, SLC8A1, SLC9A7, SLC9B2, SLCO1A2, SLCO3A1, SLCO4C1, SLFN11, SLFN12, SLFN13, SLFN5, SLIT2, SLITRK3, SMAD9, SMARCA4, SMIM14, SMIM19, SMIM3, SMOC2, SMURF2, SNAP25, SNRPA1, SNRPN, SNTB1, SNX20, SORD, SORT1, SOS1, SOX4, SOX5, SOX9, SP100, SP110, SPAG4, SPARC, SPATA18, SPINT1, SPINT2, SPON1, SPP1, SRD5A2, SRPX, SSPN, SSTR1, ST3GAL6, ST8SIA4, STAMBPL1, STAT1, STAT2, STEAP1, STING1, STK17B, STK24, STK39, STK4, STMN2, STMN3, STON1, STYX, SULF2, SULT1B1, SULT1C4, SULT1E1, SUSD2, SVEP1, SWAP70, SYK, SYNPO2, SYT13, SYTL2, TACSTD2, TAFA5, TAGAP, TAGLN, TANC1, TAP1, TAP2, TARP, TBC1D8B, TBL1X, TC2N, TCAIM, TCEA3, TCEAL3, TCEAL9, TCF4, TCP10L, TDRD7, TENM2, TENT5C, TESC, TEX30, TFDP1, TFPI, TGDS, TGFB1, TGFB1I1, TGFB2, TGFBI, TGFBR1, TGFBR3, TGIF1, THBD, THBS2, THEMIS, THNSL1, THOP1, THRB, THSD7A, THY1, TIGD2, TIMP1, TIMP2, TLCD4, TLN2, TM4SF1, TMC4, TMED3, TMED6, TMEM100, TMEM120A, TMEM139, TMEM140, TMEM170B, TMEM182, TMEM200A, TMEM204, TMEM256, TMEM267, TMEM273, TMEM45B, TMEM64, TMEM87B, TMEM97, TMPRSS2, TMPRSS3, TMSB10, TMTC4, TNFAIP2, TNFAIP8, TNFRSF10A, TNFRSF17, TNFRSF19, TNFRSF21, TNFSF13B, TNIK, TNS1, TOP6BL, TOX, TPBG, TPGS2, TPM1, TPM2, TPM4, TPSAB1, TPSB2, TRAF3IP3, TRAF5, TRAT1, TRHDE, TRIM15, TRIM21, TRIM22, TRIM31, TRIM38, TRIM5, TRIM55, TRIM69, TRIQK, TRMT10A, TRNP1, TRPC1, TRPM4, TRPM7, TRPM8, TSC22D1, TSPAN12, TSPAN3, TSPYL5, TTC3, TTC39B, TTN, TTPA, TTPAL, TUBA1A, TUSC3, TXNIP, TYMS, TYROBP, UBE2D3, UBE2L6, UBE2Q2, UBE2QL1, UCP2, UGT1A1, UGT2A1, UGT2A3, UNC5B, UPB1, USP18, USP31, USP9Y, UTP25, UXS1, VAMP1, VAMP5, VCAN, VEGFC, VEPH1, VGLL3, VGLL4, VIL1, VIM, VNN1, VPS13C, VSIG2, VTCN1, VWF, VXN, WDR72, WIPF1, WIPF3, WSB1, WWC1, XAF1, XPO1, XYLB, YME1L1, ZBTB4, ZC3HAV1, ZC3HAV1L, ZCCHC14, ZCCHC24, ZDHHC13, ZDHHC23, ZEB2, ZFP36L2, ZFX, ZIC1, ZMAT3, ZNF101, ZNF207, ZNF266, ZNF320, ZNF385B, ZNF430, ZNF468, ZNF493, ZNF532, ZNF600, ZNF680, ZNF827, ZNF83, ZNFX1

Column: peerj-07-6645-s002.xlsx-GSE49541_DEGs-Gene
Caption: in GSE6764 (HCV), 243 DEGs in GSE49541 (NAFLD), and 1,396 DEGs in GSE84044 (HBV) (**Data S2**)  Differentially expressed genes and profiles  Click here for additional data file
Genes (236): A2M, ABCC4, ABI3BP, ACSM3, ADAMTS1, ADAMTS2, AKR1B10, ALKAL2, ANK3, ANTXR1, AQP1, AQP4, B3GNT5, BACE2, BCAT1, BEX2, BICC1, C12orf75, C7, CACNA2D1, CAP2, CCDC146, CCDC80, CCL19, CCL20, CCN2, CCN4, CD109, CD24, CDH11, CDHR5, CENPU, CFTR, CH25H, CHI3L1, CHIC1, CHST4, CHST9, CLDN10, CLDN11, CLIC6, CLIP4, CNDP1, COL14A1, COL15A1, COL1A1, COL1A2, COL3A1, COL4A1, COL4A2, COL4A3, COL4A4, COL5A1, COL5A2, COL6A3, CPE, CRIM1, CRYAB, CTHRC1, CTSK, CXCL6, CXCL8, CYBRD1, CYP1A2, CYP2C19, CYP3A7, DCDC2, DCN, DHRS2, DKK3, DPT, DPYSL3, DSEL, DTL, DTNA, EDIL3, EFEMP1, EHF, ELOVL7, EMP1, ENAH, ENPP2, ENPP5, EPB41L4A, EPCAM, EPHA3, ERICH5, FABP4, FAM151A, FAM169A, FAM3B, FAT1, FBLN5, FBN1, FETUB, FITM1, FLRT2, FMO2, FNDC1, FRMD6, FRZB, FSTL1, FXYD2, FZD7, GABBR1, GABRB3, GEM, GINS1, GJA1, GLIS3, GLS, GLT8D2, GLUL, GNMT, GOLM1, GPC3, GPRC5B, GPX7, GPX8, GSN, GULP1, HELLS, HEPH, HGF, HKDC1, HMCN1, HOMER1, HSPA2, ID4, IFT80, IGFBP7, IL32, ITGB8, ITGBL1, ITM2A, JAG1, KCNJ16, KCNN2, KCTD12, KLHL29, KRT7, LAMB1, LGALS3, LOXL1, LOXL4, LRRC1, LUM, MAP1B, MAP2, MCAM, MGP, MOB3B, MOXD1, MS4A1, MSRB3, MT1F, MT1M, MTHFD2, NALCN, NAV3, NCAM2, NEBL, NEXN, NIBAN1, NPNT, NTRK2, NTS, OAT, OGN, PALLD, PAPPA, PAQR5, PCDH17, PCDH9, PCLAF, PCOLCE2, PDGFA, PDGFD, PDGFRA, PDZRN3, PKD2, PLCXD3, PLXNC1, PMEPA1, PODXL, PRKAA2, PROM1, PTGDS, PTPN14, PWWP3B, RASEF, RASSF3, RCAN2, RGCC, RGS4, ROBO1, RRM2, S100A6, SCD5, SCN7A, SELENOM, SEMA3C, SERPINE2, SH3YL1, SIGIRR, SLC12A2, SLC25A24, SLC38A1, SMOC2, SNAP25, SOX4, SOX9, SPON1, SPP1, SRPX, SSPN, STMN2, SULF2, SYNPO2, TACSTD2, TAGLN, TCEAL9, THBS1, THBS2, THOP1, THRSP, THSD7A, THY1, TMEM200A, TNC, TPM2, TYMS, UBE2Q2, VCAN, VWF, ZMAT3

Column: peerj-07-6645-s002.xlsx-GSE84044_DEGs-Gene
Caption: in GSE6764 (HCV), 243 DEGs in GSE49541 (NAFLD), and 1,396 DEGs in GSE84044 (HBV) (**Data S2**)  Differentially expressed genes and profiles  Click here for additional data file
Genes (1318): AACS, AADAT, ABCB1, ABCC1, ABCC4, ABCC9, ABCG2, ACACB, ACADS, ACADSB, ACE2, ACER3, ACKR3, ACP5, ACSL4, ACSM2A, ACSM2B, ACSM3, ACSM5, ADA, ADA2, ADAM28, ADAM9, ADAMDEC1, ADAMTS12, ADAMTS2, ADCY1, ADCY7, ADGRA2, ADGRA3, ADGRE2, ADGRG1, ADGRV1, ADH4, ADRA1A, ADRA2A, AEBP1, AGA, AGBL2, AGFG1, AIM2, AJUBA, AKAP7, AKR1B1, AKR1B10, ALDH1L1, ALDH6A1, ALKAL2, ALOX5, ALOX5AP, AMIGO2, AMN, AMPD3, ANGPTL2, ANK2, ANK3, ANKRD22, ANKRD29, ANKRD36B, ANKRD44, ANLN, ANO1, ANOS1, ANTXR1, ANXA1, ANXA10, ANXA13, ANXA2, ANXA3, ANXA4, ANXA5, ANXA8, AOX1, APCDD1, APOA5, APOBEC3B, APOBEC3G, APOF, APOL3, AQP1, AQP4, AR, ARHGAP18, ARHGAP30, ARHGAP8, ARHGAP9, ARHGEF26, ARHGEF3, ARID5B, ARK2C, ARL4C, ARMCX1, ARMCX2, ARPP19, ARSD, ARSJ, ASCC3, ASNS, ASPG, ASPM, ASPN, ATAD2, ATF5, ATP1B3, ATP2A3, ATP6V1C1, ATP8A1, ATP8B1, ATP8B2, ATR, AURKA, AVPR1A, B3GAT1, B3GNT5, BACE2, BAMBI, BARD1, BAX, BBOX1, BBS12, BCAT1, BCHE, BCL11B, BCL2, BCL2A1, BEX1, BEX2, BEX4, BHLHE22, BHLHE41, BICC1, BICD1, BICDL1, BIRC3, BIRC5, BLVRA, BLZF1, BMAL1, BMP5, BTG2, BTG3, BTN3A3, BUB1, BUB1B, C12orf75, C16orf54, C1R, C1S, C1orf116, C1orf198, C5AR1, C7, C9orf152, CACNA1H, CACNA2D1, CALHM6, CAP2, CAPN2, CAPN3, CAPN5, CAPN6, CARD16, CASP1, CAV2, CBS, CCDC102B, CCDC146, CCDC3, CCDC57, CCDC80, CCL14, CCL18, CCL19, CCL2, CCL20, CCL21, CCL3, CCL4, CCL5, CCL8, CCN1, CCN2, CCN4, CCNA2, CCNB1, CCNB2, CCND1, CCND2, CCNE2, CCNG2, CCR2, CCR5, CD1E, CD2, CD200, CD24, CD27, CD300LF, CD3D, CD3G, CD44, CD47, CD48, CD52, CD53, CD58, CD69, CD72, CD74, CD84, CD86, CD8A, CD96, CDC20, CDC42EP3, CDC6, CDC7, CDCA3, CDCA7, CDH11, CDH23, CDH6, CDHR2, CDHR5, CDK1, CDKN1A, CDKN1C, CDKN2C, CDKN3, CELF2, CENPA, CENPF, CENPH, CENPK, CENPM, CENPU, CENPW, CEP15, CEP41, CFAP221, CFHR3, CFHR4, CFHR5, CFI, CFTR, CGN, CH25H, CHI3L1, CHST4, CHST9, CHSY1, CKAP2, CKLF, CKMT2, CKS2, CLDN10, CLDN11, CLDN14, CLDN7, CLEC11A, CLEC4A, CLEC4G, CLEC4M, CLEC7A, CLIC5, CLIC6, CLIP4, CMPK2, CMTM7, CNDP1, CNKSR2, CNOT9, COBLL1, COL12A1, COL14A1, COL15A1, COL1A1, COL1A2, COL3A1, COL4A1, COL4A2, COL4A3, COL4A4, COL4A5, COL5A1, COL5A2, COL6A3, COTL1, COXFA4L3, CPA3, CPE, CRACD, CREB5, CRIM1, CRIP1, CRISPLD2, CROT, CRTAM, CRYAB, CSF2RB, CST7, CTBP2, CTHRC1, CTNNA3, CTSC, CTSK, CTSS, CTTNBP2NL, CUX2, CXCL1, CXCL10, CXCL11, CXCL13, CXCL2, CXCL6, CXCL8, CXCL9, CXCR4, CYBRD1, CYP1A2, CYP26A1, CYP2A13, CYP2A6, CYP2A7, CYP2B6, CYP2C19, CYP2C9, CYP2D6, CYP3A4, CYP3A43, CYP3A5, CYP3A7, CYP4A11, CYP7A1, CYS1, CYSLTR1, CYTIP, DACT1, DBF4, DBN1, DBNDD2, DCAF16, DCDC1, DCDC2, DCK, DCLRE1C, DCN, DDB2, DDX60, DEFB1, DEPDC1, DEPDC1B, DGAT2, DGKH, DHRS2, DHRS9, DIRAS3, DKK3, DLGAP5, DLK1, DMXL2, DNAH3, DNAJB14, DNAJC10, DNAJC12, DNAJC6, DNMT3L, DOCK11, DOCK8, DPT, DPYSL2, DPYSL3, DRAM1, DSEL, DTL, DTNA, DZIP1, E2F3, E2F8, EAF2, ECT2, EDIL3, EDNRA, EDNRB, EEIG2, EFCAB11, EFEMP1, EFEMP2, EFHD1, EGR2, EHD4, EHF, EIF5A2, ELF3, ELK3, ELOVL2, ELOVL7, EMCN, EMILIN2, EMP1, ENAH, ENDOD1, ENHO, ENPP2, ENPP5, ENTPD1, EOGT, EOMES, EPB41L2, EPB41L3, EPB41L4A, EPCAM, EPDR1, EPHA3, EPHB1, EPHX2, EPSTI1, ERICH5, ERMP1, ERRFI1, ESRP1, ESRRG, ETNK2, ETV1, ETV7, EVI2A, EVI2B, EZH2, F11, F2RL1, FABP4, FABP5, FAIM, FAM13C, FAM151A, FAM169A, FAM241A, FAM3B, FAM9B, FANCD2, FANCI, FAR1, FAS, FAT1, FBLIM1, FBLN1, FBLN5, FBN1, FCAMR, FCER1A, FCGR1A, FCGR2A, FCMR, FCN1, FCN2, FCRL3, FCRL5, FEN1, FERMT1, FGFR2, FGL2, FHL2, FIBIN, FIGNL1, FILIP1L, FITM1, FKBP1B, FLI1, FLRT2, FLVCR1, FMNL2, FMO1, FMO2, FMO5, FNDC1, FNIP2, FOLH1, FOXM1, FOXQ1, FPR3, FRAS1, FRMD3, FRMD6, FRZB, FTCD, FUT4, FUT8, FXYD2, FYB1, FZD1, FZD2, FZD6, FZD7, G6PC1, GABBR1, GABBR2, GABRB3, GABRE, GABRP, GALK1, GALNT7, GALT, GAS2L3, GAS6, GASK1A, GASK1B, GBA3, GBP1, GBP2, GBP3, GBP4, GBP5, GCA, GCK, GCKR, GDF15, GEM, GFRA1, GINS1, GINS2, GJA1, GLIPR1, GLIS2, GLIS3, GLRB, GLS, GLS2, GLT8D2, GLUD2, GLYAT, GLYCTK, GLYR1, GNB4, GNE, GNMT, GNPTAB, GOLM1, GORAB, GPC3, GPC4, GPCPD1, GPD2, GPER1, GPNMB, GPR160, GPR171, GPR18, GPR34, GPR65, GPR82, GPR88, GPRC5B, GPRIN3, GPX2, GPX3, GPX7, GPX8, GREM1, GRK3, GRK5, GSN, GSTP1, GUCY1A1, GUCY1A2, GULP1, GYG1, GZMA, GZMK, HAAO, HACD1, HACD4, HAO2, HAPLN4, HAVCR2, HDGFL3, HEG1, HELLS, HEPH, HEYL, HGF, HKDC1, HLA-DMA, HLA-DMB, HLA-DOA, HLA-DOB, HLA-DPA1, HLA-DPB1, HLA-DQA1, HLA-DQB1, HLA-DRA, HLA-DRB1, HLA-F, HMCN1, HMGB2, HMGCS2, HMGN4, HMMR, HOMER1, HOMER2, HOPX, HPR, HPSE, HS3ST1, HSD17B14, HSPA2, HSPA4L, HSPB6, HTR2B, ID1, ID4, IER3, IER5, IER5L, IFI16, IFI27, IFI30, IFI44, IFI6, IFIT3, IFT57, IFT80, IGFALS, IGFBP6, IGFBP7, IGH, IGK, IGLL5, IGSF6, IKBIP, IKZF1, IKZF2, IL15, IL18, IL18BP, IL1RAP, IL32, IL6R, IL7, IL7R, INAVA, INMT, INPP4A, INPP4B, INPP5F, INTS6L, IQGAP3, IRAK3, IRF1, ISG15, ISG20, ITGA2, ITGA4, ITGA6, ITGAM, ITGAV, ITGB3BP, ITGB8, ITGBL1, ITIH1, ITIH5, ITK, ITM2A, JAG1, JAK1, JAK3, JAKMIP2, JAML, JAZF1, JCHAIN, JUN, KBTBD11, KCNJ15, KCNJ16, KCNK5, KCNN2, KCTD12, KDELR3, KIF11, KIF14, KIF20A, KIF4A, KIRREL1, KITLG, KLHL29, KLHL6, KLKB1, KLRC4-KLRK1, KNL1, KPNA2, KRT18, KRT19, KRT222, KRT23, KRT7, LACC1, LAMA2, LAMA3, LAMB1, LAMC3, LAMP3, LAPTM5, LBH, LCAT, LCK, LCP2, LDHB, LDOC1, LEF1, LGALS3, LGALS4, LGSN, LHFPL6, LILRB2, LIMA1, LIME1, LIMK2, LIPC, LMCD1, LONRF2, LOXL1, LOXL2, LOXL4, LPA, LPAR1, LPCAT2, LRRC1, LRRC31, LRRFIP2, LTBP2, LUM, LXN, LY75, LY96, LYNX1, LYVE1, LYZ, MAB21L2, MACROH2A2, MAD2L1, MAFF, MAMDC4, MAML2, MAP1B, MAP2, MAP9, MARCKS, MAT1A, MCAM, MCM10, MCM2, MCM3, MCM4, MCM5, MCM6, MCOLN2, MCTP1, MCUB, MDM2, MDN1, ME1, MEAF6, MELK, MFAP4, MFSD6, MGP, MICAL1, MICB, MID1, MID1IP1, MIS18BP1, MITF, MLLT11, MLXIPL, MME, MMP19, MMP2, MMP7, MND1, MNDA, MNS1, MORC4, MOSPD1, MOXD1, MPP7, MR1, MROH2A, MS4A1, MS4A4A, MSH2, MSN, MSRB3, MT1G, MT1M, MTCL1, MTFR2, MTHFD2, MTMR11, MTMR2, MX1, MYC, MYLIP, MYO5A, MYO6, MYOF, MYOM1, MZB1, NABP1, NAGS, NALCN, NAP1L1, NAP1L3, NAV2, NAV3, NBDY, NBEA, NCAPG, NCEH1, NCK2, NCKAP1L, NCOR2, NDC80, NDRG2, NEB, NEDD9, NEK2, NEURL1B, NEXN, NFASC, NFKBIZ, NIBAN1, NIN, NIPAL2, NLRC5, NME5, NPNT, NPTX2, NPW, NQO1, NR1I2, NR1I3, NRXN3, NTS, NUF2, NUSAP1, OAS2, OGFRL1, OIP5, OLFML1, OPHN1, OSBPL10, OSBPL3, OSMR, OTUD6B, OXCT1, P2RX5, P2RY12, PACSIN3, PAG1, PALLD, PAPLN, PAPPA, PAQR5, PAQR8, PARM1, PARP8, PBK, PBLD, PCDH17, PCDH7, PCK1, PCLAF, PCNA, PCNX2, PCOLCE2, PDCD2, PDE1A, PDE7A, PDGFA, PDGFD, PDGFRA, PDK4, PDLIM3, PDP1, PDZK1IP1, PDZRN3, PEG10, PFKFB3, PFKM, PFKP, PFN2, PHACTR2, PHLDA1, PHLDA2, PHTF2, PIGR, PIK3CG, PIK3R3, PIP4P2, PIWIL4, PKHD1, PKIB, PKLR, PLA2G2A, PLA2G4A, PLA2G5, PLA2G7, PLAGL1, PLBD1, PLCXD2, PLCXD3, PLEKHB1, PLG, PLK2, PLP2, PLPP2, PLPP4, PLPP5, PLXDC2, PLXNC1, PMEPA1, PMP22, PNMA1, PNMA2, PNMA8A, PODXL, PPM1E, PPP1R1A, PPP1R3B, PPP1R3C, PPP2R1B, PRAG1, PRC1, PRDM1, PRELID3B, PRELP, PRICKLE1, PRKAA2, PRKX, PROCR, PROM1, PRR11, PRSS23, PRTFDC1, PSAT1, PSMB9, PSPC1, PSPH, PTGDS, PTGER4, PTGFRN, PTGIS, PTGS1, PTPN14, PTPN22, PTPRC, PTPRE, PTPRO, PTTG1, PVRIG, PWWP3B, PYCARD, PYHIN1, PZP, QPCT, RAB25, RAB31, RAB34, RAB8B, RACGAP1, RAD51AP1, RAP2B, RARRES1, RASEF, RASGEF1A, RASGRP1, RASSF2, RASSF3, RB1, RBM3, RBM6, RBMS3, RBP1, RBP4, RBP5, RCAN2, RCAN3, RCN2, RERG, RETREG1, RFC3, RFX5, RGCC, RGS1, RGS10, RGS4, RHEB, RHNO1, RHOBTB1, RHOQ, RIPOR2, RIT1, RMI2, RNASE1, RNASE6, RNASEH2A, RNASEL, RND2, RNF145, RNF213, ROBO1, RORC, RPL22L1, RPS11, RRM2, RTL3, RTN1, RTP4, RUBCNL, RUMY1, RUNX2, RUNX3, S100A11, S100A4, S100A6, SACS, SAMD11, SAMD3, SAMD9, SAMD9L, SAMHD1, SAMSN1, SARDH, SASH3, SCD5, SCG5, SCGN, SCPEP1, SCRN1, SEC14L2, SEL1L3, SELENOM, SELL, SEMA3C, SEMA4D, SERPINB1, SERPINB8, SERPINB9, SERPINE2, SFXN3, SGCB, SGCD, SGK1, SGO2, SH3BGRL, SH3GL3, SH3YL1, SIK1, SINHCAF, SIRPG, SLA, SLAMF7, SLAMF8, SLC12A2, SLC13A5, SLC16A10, SLC16A7, SLC17A2, SLC18B1, SLC22A15, SLC25A24, SLC25A36, SLC26A2, SLC28A1, SLC28A3, SLC2A3, SLC30A9, SLC35G1, SLC37A4, SLC38A1, SLC38A4, SLC38A6, SLC39A10, SLC39A5, SLC3A1, SLC44A3, SLC45A3, SLC4A7, SLC51A, SLC51B, SLC6A13, SLC6A16, SLC6A6, SLC7A1, SLC7A6, SLC8A1, SLC9B2, SLC9D1, SLCO3A1, SLFN11, SLFN12, SLFN13, SLFN5, SLIT2, SLITRK3, SMAD9, SMARCD3, SMC2, SMIM3, SMOC1, SMOC2, SMPX, SMURF2, SNAP25, SNX20, SOCS3, SOCS4, SORD, SORL1, SORT1, SOX4, SOX9, SPA17, SPAG1, SPARC, SPATA18, SPATS2, SPC25, SPIN4, SPINT1, SPINT2, SPON1, SPP1, SPRED1, SPRING1, SPTBN1, SPTSSA, SRD5A2, SRGAP1, SRGN, SRPX, SRPX2, SSPN, ST14, ST3GAL1, ST3GAL6, ST6GAL2, ST8SIA4, STAMBPL1, STAT1, STC1, STIL, STK17A, STK17B, STK26, STK39, STK4, STMN1, STMN2, STX11, SULT1C2, SULT1E1, SUSD2, SVEP1, SWAP70, SYK, SYNJ2, SYNPO2, SYT13, SYT9, TACSTD2, TAGAP, TAGLN, TAGLN2, TANC1, TAP1, TAP2, TARP, TAT, TC2N, TCEAL3, TCEAL9, TCF19, TCF4, TES, TESC, TF, TFEC, TFPI2, TFR2, TGFB1, TGFB2, THBD, THBS1, THBS2, THEMIS, THRSP, THSD7A, THY1, TIGAR, TIMP1, TKFC, TLCD3A, TLR1, TLR8, TM6SF1, TMC4, TMED3, TMEM100, TMEM107, TMEM125, TMEM144, TMEM154, TMEM165, TMEM185B, TMEM200A, TMEM243, TMEM255A, TMEM45B, TMPRSS3, TMSB10, TMT1A, TNC, TNFAIP8, TNFRSF11A, TNFRSF17, TNFRSF19, TNFRSF21, TNFSF13B, TOP2A, TOP6BL, TOX, TOX3, TP53I3, TPBG, TPGS2, TPM1, TPM2, TPPP2, TPX2, TRAF3IP3, TRAF5, TRAT1, TRIM22, TRIM59, TRIM6, TRIM69, TRNP1, TSPAN8, TSPYL5, TTC36, TTF2, TTK, TTL, TUBA1A, TUBB6, TUSC3, TWSG1, TYMS, UBE2C, UBE2Q2, UBE2T, UBLCP1, UBXN10, UCP2, UGT2A3, UHRF1, UPB1, UPP2, UTS2, UXS1, VAMP5, VASH2, VAV3, VCAN, VEPH1, VIL1, VIM, VPS41, VRK1, VSIG2, VTCN1, VWA5A, VWF, VXN, WFDC1, WIPF1, WIPF3, WIPI1, WLS, WWTR1, XCL1, YAP1, YBX3, YME1L1, ZBTB33, ZC3H12D, ZC3HAV1L, ZDHHC13, ZEB2, ZFPM2, ZGPAT, ZKSCAN1, ZMAT3, ZNF101, ZNF107, ZNF117, ZNF200, ZNF267, ZNF320, ZNF367, ZNF439, ZNF468, ZNF711, ZNF738, ZNF827, ZNF83, ZPLD1, ZWINT

Column: peerj-07-6645-s002.xlsx-185_Common_DEGs-Gene_symbol
Caption: in GSE6764 (HCV), 243 DEGs in GSE49541 (NAFLD), and 1,396 DEGs in GSE84044 (HBV) (**Data S2**)  Differentially expressed genes and profiles  Click here for additional data file
Genes (179): ABCC4, ACSM3, ADAMTS2, AKR1B10, ALKAL2, ANK3, ANTXR1, AQP1, BACE2, BCAT1, BEX2, BICC1, C12orf75, C7, CACNA2D1, CAP2, CCDC146, CCDC80, CCL19, CCL20, CCN2, CCN4, CD24, CDH11, CFTR, CH25H, CHI3L1, CHST4, CHST9, CLDN10, CLDN11, CLIC6, CLIP4, CNDP1, COL14A1, COL15A1, COL1A1, COL1A2, COL3A1, COL4A1, COL4A2, COL4A3, COL4A4, COL5A1, COL5A2, COL6A3, CPE, CRIM1, CRYAB, CTHRC1, CTSK, CXCL6, CYBRD1, CYP2C19, CYP3A7, DCDC2, DCN, DHRS2, DKK3, DPT, DPYSL3, DTNA, EFEMP1, EHF, ELOVL7, ENAH, ENPP2, ENPP5, EPB41L4A, EPCAM, EPHA3, ERICH5, FAM151A, FAM169A, FAM3B, FAT1, FBLN5, FBN1, FITM1, FLRT2, FRZB, FXYD2, FZD7, GABBR1, GABRB3, GEM, GLIS3, GLS, GLT8D2, GNMT, GOLM1, GPC3, GPRC5B, GSN, GULP1, HEPH, HKDC1, HOMER1, HSPA2, ID4, IGFBP7, IL32, ITGB8, ITGBL1, ITM2A, JAG1, KCNJ16, KCNN2, KCTD12, KLHL29, KRT7, LAMB1, LGALS3, LOXL1, LOXL4, LRRC1, LUM, MAP1B, MAP2, MCAM, MGP, MOXD1, MS4A1, MSRB3, NALCN, NAV3, NEXN, NIBAN1, NPNT, PALLD, PAQR5, PCOLCE2, PDGFA, PDGFD, PDGFRA, PDZRN3, PLCXD3, PMEPA1, PODXL, PRKAA2, PROM1, PTGDS, PTPN14, RASEF, RASSF3, RGS4, ROBO1, S100A6, SCD5, SELENOM, SEMA3C, SERPINE2, SH3YL1, SLC12A2, SLC25A24, SLC38A1, SMOC2, SNAP25, SOX4, SOX9, SPON1, SPP1, SRPX, SSPN, STMN2, SYNPO2, TACSTD2, TAGLN, TCEAL9, THBS2, THSD7A, THY1, TMEM200A, TPM2, TYMS, UBE2Q2, VCAN, VWF, ZMAT3

Column: peerj-07-6645-s001.docx-0-Genes
Caption: using the 2−ΔΔCt method. The primer pairs used in the experiments are listed in **Data S1**  Primers used in qRT-PCR  Click here for additional data file
Genes (25): ADAMTS2, CCN2, CDH11, COL14A1, COL15A1, COL1A1, COL1A2, COL3A1, COL4A1, COL4A2, COL4A3, COL4A4, COL5A1, COL5A2, COL6A3, CTSK, DCN, FBN1, ITGB8, LUM, PCOLCE2, SPP1, THBS2, VCAN, VWF
